Paper: PMC9342188
Gene lists read by software from the paper's tables and supplementary files (Rummagene). Names were converted to human gene symbols, whatever the organism studied; row order is not kept.

Column: KBIE_13_2084534.nxml--Genes
Caption: was analyzed by 2−ΔΔCT method. Gene primers of the qRT-PCR analyses are listed in **Table 1**  The gene primers of the qRT-PCR analysesGAPDHKLF10ONOPGRANKL
Genes (5): GAPDH, KLF10, SPARC, TNFRSF11B, TNFSF11
